Source: Rummagene, which extracts columns of genes from supplementary tables. Genes are given as human symbols even where the study used another organism, and not in the table's order.

Genes (8): C12orf57, C2, C3, C4A, C5, C6, C7, C9
Column: 1349-8029-64-7-0272.nxml-Table_2-Case

Paper: PMC11304447
